Paper: PMC8961781
Gene lists read by software from the paper's tables and supplementary files (Rummagene). Names were converted to human gene symbols, whatever the organism studied; row order is not kept.

Column: biomedicines-10-00342.nxml--Abb
Caption: sufficiently characterized; therefore, only selected myokines with known effects on bone are discussed here (**Table 1**)  Selected myokines with proven functions in humans and their effects on boneBDNFDCNBMP-7FGF-2FGF-21Fsl-1GDF-15IGF-1IGF-1EaIL-15IL-6IL-7IL-8FNDC5L-BAIBALIFMMP-2OSTNGDF-8OGNSPARCTGF-β1
Genes (13): BDNF, DCN, FGF2, FNDC5, GDF15, IL15, IL6, IL7, LIF, MMP2, OGN, OSTN, SPARC
